Source: Rummagene, which extracts columns of genes from supplementary tables. Genes are given as human symbols even where the study used another organism, and not in the table's order.

Genes (766): LCNL1, KDM4E, POTEG, RIPPLY1, PATE2, TAS2R60, PRKAG3, DSPP, ERN2, RGPD8, FANCD2OS, UPK3A, DNAH3, H4C3, FOXA3, FNDC9, HAPLN2, PCDHB1, H1-6, ZFY, H1-1, XKR4, PRRT4, OR1C1, POTEC, CTXN2, CHRNA9, XIRP2, OR52H1, GBP7, OR1Q1, TCEAL2, PIRT, OR2A14, POU3F2, GRIN3B, IP6K3, SCGB3A1, PHOX2A, HTR3E, CELF3, SLURP1, IFITM5, GTF2A1L, HES7, PADI4, SRARP, GCGR, CGB7, CNGA2, DAB1, TKTL2, OR6V1, MAP3K15, AGRP, FCAMR, TCHHL1, DRD5, C1QL4, H2AC14, CCR9, RAX2, SPATA31A3, PRKCG, SPATA22, C10orf62, OPRD1, GAL3ST2, TAL2, SYCE1, CCL11, CLCN1, NSG2, HGFAC, NEBL, CDH22, H3C2, SLITRK3, EPO, ATOH7, TERB1, PSAPL1, GARIN6, OR10A4, H4C12, ANKRD33, AWAT1, SNTG2, CMA1, C1QL1, CALN1, SLC6A3, B4GALNT2, WDR87, H4C2, TMPRSS11D, GPR139, JSRP1, HEATR9, ACTL7A, DLX6, EGR4, CYP17A1, PRPH, ALAS2, EZHIP, CDHR4, SYT3, ANKRD30BL, LTC4S, MNX1, OR2B6, CDC20B, RHO, C9orf153, CPNE6, TMEM171, HTR6, PPP3R2, HBA1, GJB7, ILDR2, GJB4, FATE1, CHRDL2, FAM181B, TAS2R50, STPG2, ERAS, CEACAM8, MUC7, KLK14, GLIPR1L1, USP17L2, AQP2, MYL4, CYP26C1, TTLL6, GDF3, ANKRD34C, FRMPD2, CRYBA1, OR52B6, SCGB2A1, KRTAP5-2, HS3ST4, H3C8, MATN4, TMPRSS11A, UPK1A, CIMAP1A, ZNF705A, NOS1, MYH4, LHX2, COL9A1, FDCSP, IL17B, H2BC14, HPSE2, TMOD4, IGFL2, CLEC4C, KCTD4, GNG13, OR1N2, GRIK1, CYP2C19, SUPT20HL1, INSM2, SP7, RBM46, HOXD13, OPRK1, GPR31, OR51Q1, CST2, TRPC5, TOMM20L, CLRN1, LRFN2, GPC5, AGBL1, RNASE13, KRTAP5-9, CDKL4, BCL2L10, TBC1D3G, OR13D1, SLC25A48, CREG2, PAK5, RNASE3, OLAH, CLEC18C, NTF3, RBPJL, AWAT2, TAS2R40, SAXO1, ZDHHC22, HEPN1, IL27, TKTL1, TRIM31, KCNMB2, NRN1L, C8G, OR13G1, CA1, GPR22, ANKRD7, EXD1, FAM217A, SLC22A8, BEST2, NMUR2, OR2D3, P2RX2, BFSP2, TNNC1, OR52I1, RHOXF2B, KRTAP5-11, RNF113B, RFPL4B, ISX, NLRP10, TEX12, DEFB1, NDST4, TAS2R41, ZFR2, TMEM72, CRYBB2, FOXN1, TLX1, PSORS1C1, TPSD1, BSND, TUBA3C, ADGRA1, CLCNKB, PRSS1, PON1, UGT3A1, PGLYRP1, ADAD2, HES5, OR51B6, TCF21, BLID, SLC10A4, CACNG1, DEFB132, CNGB3, KRT83, KLK11, SLC10A1, ZNF560, MYBPHL, C1QTNF4, TM4SF20, GDA, AADACL2, TEX29, TYRP1, ZNHIT2, HCN4, PMP2, ADGRF4, SFTPB, GPR27, TMEM151A, GOLGA6L1, TEX55, ENPP7, HCRTR1, SCEL, SLC5A8, H2AC4, HBG2, CLEC4M, VSTM5, DUOXA2, CYP26A1, FAM131C, NLRP4, TAS2R43, CPNE9, PXT1, ELOA2, PGPEP1L, CCL17, CRIPTO, SLC30A10, TNNC2, HS3ST5, C1QL2, OR51I1, HOXB8, NKAIN4, TMPRSS12, CXCL6, HJV, TAS2R38, MYO3A, UNC13C, LGALS4, UBQLN3, EPB42, CNTN6, CST9, NLRP5, PTCHD3, RFPL1, TRHR, TNFRSF13B, TREH, NXPE1, NPY2R, CCDC190, LRRC7, GADL1, KCNA4, OR1L6, DAPL1, NMBR, TRIM75, RD3, CCL7, ADAMTS20, CNDP1, LINGO2, UPK2, APOBEC4, GPR52, NEFM, C7orf57, OR52D1, MSMB, FRMD7, IL31RA, TREML4, C11orf16, ISM2, PLEKHG7, DYNLRB2, CIMIP7, FGFBP1, CIMIP2C, ORM2, GTSF1, IFNE, PTCRA, PATE4, PCDH15, OR10A5, LYG2, TNMD, IL22RA2, SLC7A14, HEMGN, ARPP21, BPIFB2, LIPI, CCDC54, DSCAM, FIGLA, OR6B1, FRG2C, C14orf39, H3C12, ADH4, SNURF, CNTNAP4, PNLDC1, DMRTC1B, H4C4, ERLN, OR9A4, MEIG1, GSG1, OR6A2, SAXO5, PCSK2, ZBBX, H2AC12, TMEM190, HPD, ZSCAN5B, TSKS, GABRA4, IFIT1B, PVALEF, PAX7, BPI, HKDC1, TCP11, S100A12, OR1B1, ADCY8, MIOX, GLRA3, ANKRD34B, DCDC2B, APOA1, C3orf49, TTLL2, PLSCR2, S100A7A, TAFA1, CNMD, ERICH4, IL23R, CCL16, GLRA2, TUBA4B, PTPRQ, PSG4, CIMAP1D, HHLA1, SYT14, PDZD9, MS4A15, IL1RAPL2, SLC1A6, LRRC10, FRMD1, TBC1D26, ACSM6, CPLX4, SERPINB2, TAS2R42, TAS2R30, GSTA1, SERPINE3, CLPSL2, CCDC185, EDN3, AKR1C8, NAT16, PRB1, MYPN, MUC17, TRDN, LHB, SUPT20HL2, HNRNPCL2, TNNT3, IL1RAPL1, CLEC4G, OR1K1, MUC2, LMOD2, GRM3, CFAP47, WDR49, ELAVL3, ACR, FUT5, DRD4, SEBOX, TMIGD2, HSD3B1, COL6A5, RFX4, PADI3, ADGRG4, IL40, SVOP, H4C6, DRD1, AMN, CPLX2, RBP2, STH, POU5F2, MEIOB, EMX1, NYAP2, NPAP1, OR2AE1, MYH1, KRT40, GLRA1, C11orf87, ATP2B3, RNASE10, SLC39A5, SALL3, SERPINA12, SFTPA2, SCT, MT1H, SPATA31C1, PSG3, ASIC2, PNMA5, SOAT2, MYH2, ARL5C, AMER3, FABP2, SOFU1, RGS7, CFTR, PPP1R27, SYT4, REC114, TAS2R39, OR52N4, PRAP1, PPP1R14D, PDIA2, PCARE, PRSS48, GCKR, SHBG, TSPO2, RCVRN, TRH, UMOD, CYP11B1, PLPPR1, GGTLC1, TEX38, CPO, ASB12, ADARB2, PLA2G10, GPR101, IRGM, PCSK1N, ZBTB8B, HOXC12, PTX4, NPFFR2, ANGPTL7, SLC6A2, CLDN10, OR5C1, OR1L1, SCTR, GCM2, ABCC12, BRDT, MRGPRX3, ACTC1, CWH43, HTR4, TRPM5, SPPL2C, TMPRSS11F, RSPH6A, DUSP9, CAMKV, GPR15, OR52W1, TEX11, PRR18, SYT16, OR2A2, FCER2, AMY2A, TMEM31, HTR1E, GATA1, SLC22A25, OR3A2, RXFP4, INSC, CDH18, GPR62, CASP12, OR9A2, PATE3, KCNB2, UROC1, POU4F1, MYOG, MRGPRD, GRID2, WFDC3, KIAA0408, TAS2R9, NR5A1, CHRNA2, INS-IGF2, H4C1, MORN5, MYL3, NEU4, OR1L8, FGF5, H2BC3, OR2A12, TFDP3, OR2H2, TRPM1, ABCB11, OR56B1, LRTM2, KHDRBS2, SLC35F4, TAC4, PAPOLB, H3C3, BPIFB1, ANXA13, IL5RA, PI3, LIN28A, CRHR2, ZNF536, KCNA2, SACK1C, KCNE5, CRIPTO3, H2AC21, SLC36A3, HBG1, GATA4, TRIM63, IQCJ, OR52I2, CEACAM7, SRRM4, TSSK1B, CASTOR2, MCCD1, H3C13, SPINK2, OR3A1, SYCE3, NUTM1, CSMD3, TAS2R46, PSG1, WFDC13, CCL23, H2AC16, SYT10, RTL1, MUC12, MAP3K19, GRIN2B, GFRA3, WDR38, KISS1R, CCL26, LRRC18, CDH15, PLA2G2F, REDIC1, EPPIN, C12orf42, TMEM270, SPINK5, CHGB, NTSR1, FBXO40, TMEM215, FXYD1, C1QTNF12, CRNN, PSG8, RIMBP3C, DDI1, RPRM, FGF23, H3C7, PRSS33, H3-4, HCN1, TTC36, CT55, OR1J1, SPATA45, TM4SF4, LIPN, CEACAM4, SLC35G5, CYSRT1, HPR, KCNK4, UPK1B, AANAT, NXPH2, ZIC4, CAPNS2, H2BC13, FRMPD4, BCO1, CYP4F8, KCNA10, ABRA, NLRP14, DPYSL5, OR5P3, OR51M1, MYH8, NXPE4, OR51I2, OR2A5, H4C13, CHGA, PGLYRP2, PRSS37, MROH9, OR1L4, GUCA1A, TMEM240, PBOV1, C20orf173, TEX44, UNC5D, H3C1, GOLGA6L6, RASGEF1C, PRPS1L1, GARIN4, CRIP3, CYP2W1, H3C11, CPB2, OR2B2, FOXN4, CCDC198, TYR, AMPD1, C6orf15, PAX2, KLK8, SLITRK1, TEX15, SCN10A, RS1, PLAAT2, SLC4A1, ATP5MGL, IFNK, SPHKAP, CLNK, FAM47A, LRRTM3, CFAP144, PLK5, AGR3, EFCAB3, RFPL3, GALNT9, OBP2B, C14orf180, OR1J2, BAGE, C4orf50, ART4, WNT6, ITIH2, MUSK, PRB2, MC4R, CPA6, BOLL, MEP1A
Column: 12864_2014_6149_MOESM6_ESM.xlsx-Sheet1-Unnamed_2
Caption: the other hand, Ribo-Zero-Seq detected about 550 more annotated genes than mRNA-Seq (Additional file **6**)  Additional file 6: Table S3: Comparison of genes detected by mRNA-Seq and Ribo-Zero-Seq in FF samples. (A) Genes detected only by mRNA-Seq and (B) genes detected only by Ribo-Zero-Seq. (XLSX 62 KB)

Genes (289): LRRC19, RNASEK, TSHR, RPA4, ZNF483, WNK1, HOXC6, H3C1, TAS2R31, H2AC20, H4C3, ZRSR2, SZT2, SDR39U1, TPTE, TAS2R46, CDA, EPCIP, LRRN3, LRBA, PRPF38B, LCOR, EGFL8, RTN4RL2, SPDYE6, ANKRD36B, H2AC18, PNN, EIF4EBP3, IFNK, GPR18, BARD1, H3C12, LINGO1, GIPC3, APOBEC2, ZNF407, ZNF124, H1-3, H2BC5, REST, TAS2R13, NSRP1, GCNT7, SUMO4, RNF148, H2AC8, H2BC18, APC2, GAR1, NUP210L, PROCA1, ERCC6L2, GAN, TAS2R43, HNRNPH3, ATP1B2, RNF208, H3C7, PTMS, TRPC5, HNRNPD, MGA, PATE4, H4C1, GPR22, TTN, BICRA, RHOXF2B, ACTMAP, RTL8A, ZBTB20, LRRTM2, ZNF460, IFITM2, NPIPB3, H2AC14, H3C2, LPP, GPR52, VAMP2, LCN12, KLHL11, H4C8, H1-4, CCDC7, RABGAP1L, LRRC75A, ANKRD36, CCR9, PRRT1, HERC1, SP2, CEP192, GPR21, TAS2R50, CTF1, BTBD18, OMG, TAS2R19, FRS3, ULK4, SNX29, BANF1, H2BC9, H2BC11, PROSER1, H4C9, H3C14, EPPK1, H2BC3, GPR4, ANP32B, ZNF543, LDOC1, KCNRG, ABRA, CEP85L, FER, INHA, PRH2, UPF3B, ELOA2, KIAA0825, ALMS1, ZYX, GNG5, H2AC11, AKT1S1, SPDYE2, TAS2R30, TOR1AIP2, BCL3, CLDN20, PBOV1, RAMP2, EGR1, MACF1, ZNF426, H4C11, DDI1, FAT3, BTBD8, H3C13, LDHAL6B, H1-5, ABCA1, GDAP2, SLC10A1, MYO9A, INAFM1, ATP6V0C, MEGF11, SFT2D2, H2AC16, PCGF2, OR4F29, RTL8C, DGKH, ATL3, CHRNG, USP17L2, SYNE2, KCNJ13, GPR82, NEBL, NBEAL1, H2AC7, TAS2R3, MT2A, H3C8, TRPS1, SLC7A14, H3C4, DNAH14, H2AC15, H2AC17, VPS13C, PRAF2, LSM10, CTNNA3, HOXA4, H2BC14, ZBTB37, PLET1, TNRC6B, GSG1, H4C12, ADAM20, CIMAP1A, H4C13, PRR22, MUC6, FNDC9, CCDC141, CEP350, SPATA31G1, WDR49, RTL1, HRNR, YJEFN3, HMGN5, ZNF121, GNRHR, TAOK1, PRAM1, TMPRSS11D, C17orf78, INSYN2B, H3C3, HYPK, CCSER1, USH2A, H2BC26, NUTM2G, TCEAL6, NRGN, H4C5, SPDYE3, H4C2, RBPMS2, B3GALT2, BIRC6, RNF133, GARIN6, KRT10, WDR74, MBD6, CSTB, H3C11, H1-1, PCDHGA8, H3C10, SPDYE5, EYS, ZNF678, MAB21L2, HSPB6, SOX18, HOXC8, KCTD4, BLID, ERVFRD-1, PCDHGA11, UBQLN3, FUS, SPATA12, SEZ6, AGER, FBRS, ZACN, CCDC171, H4C4, H4C14, LRRC18, HELB, SERPIND1, CLIP3, TCF7L1, SLC60A2, SERPING1, POU5F2, H4C16, H2AC21, RNF113B, SHOC1, H2BC13, TSPYL6, LNPEP, H1-2, ANGPTL7, H4C6, SH3BGRL3, PRR14, POMK, IFITM3, MYADM, HMBOX1, H2AC4, P2RY11, H2AC12, RBM15, LY6G5B, APOBEC4, H2BC15, H2BC17, ZNF91, IMPG2, ZNF580
Column: 12864_2014_6149_MOESM5_ESM.xlsx-UNC_SAM_mRNA-seq_Ribo0_FDR0_FUL-Unnamed_2
Caption: a FDR of 0 that were differentially expressed between mRNA-Seq and Ribo-Zero-Seq (Additional file **5**)  Additional file 5: Table S2: Differentially expressed gene list across RNA-Seq protocols obtained from Significance Analysis of Microarray. (A, B) SAM analysis comparison of mRNA-Seq versus Ribo-Zero-Seq using an FDR = 0. (A) Uniquely expressed genes in Ribo-Zero-Seq. (B) Lowly expressed genes in Ribo-Zero-Seq. (C, D) SAM analysis comparison of Ribo-Zero-Seq versus DSM-Seq using an FDR = 0. (C) Uniquely expressed genes in DSN-Seq. (D) Lowly expressed genes in DSN-Seq. (XLSX 64 KB)

Genes (290): RGMA, GFRA1, KLHDC7A, MICAL3, OSCP1, CCDC169, ATRNL1, GALNT6, PTPN20, DENND2C, OXGR1, PHGDH, ADCY1, ABCC8, LGALS9C, CSRP2, GABRP, SOX10, BCL2, TBX1, RET, SLC25A37, NIPAL1, FBXL7, ABCC11, TBC1D9, TRMU, DNAH5, GRIK3, KLK6, SLC34A2, NEURL1, SH3TC2, KCNJ3, ELF5, MYO10, CCDC170, CDK2AP1, CYP4F12, WWP1, TMEM45A, UGDH, ROPN1, NAT1, RALGPS1, ZNF703, GPRC5C, FIGN, PATE2, NR2E3, UGT8, HDGFL3, MPZL2, PTPN14, FGD6, SLC6A4, PTCHD1, CHN2, MYH11, KCNG1, SYBU, CCDC9B, FOSL1, MYT1, SLC4A8, CBS, MSLN, SLC7A8, SLC44A4, TRIM2, GALNT13, EPHX4, CLDN8, KRT15, ZNF454, CMBL, KCNB2, NXPH3, ELOVL2, NFIX, CHST4, ARL9, RFX2, CACNG4, S100A1, BCAR3, TFF3, CYP21A2, SLC7A2, CRACD, SPDEF, CLDN1, TAPT1, SPATA20, AFF3, KCTD14, PIK3C2G, TLX1, N4BP3, MFGE8, SOSTDC1, FSTL4, SMOC1, KRT23, EVL, PPP1R14C, CLSTN2, C5AR2, OTX1, ABCA13, RASEF, QDPR, DNAI1, ULBP1, NEK10, DCPH1, TMEM40, AQP5, ANXA9, RBM47, CPA4, HDAC11, DNAJC12, SCN2A, CRABP1, HAPLN3, MOGAT2, PTPRZ1, MYCBPAP, SMIM14, XPO5, IFRD1, MAPT, BCL11A, GPR160, KCNK5, TMEM123, SOX6, THSD4, PSAT1, AK8, TMEM26, TTC13, CACNA2D2, AMPH, CORO2A, GPRIN2, PM20D2, SERPINB5, GREB1, PLCD4, RBM24, MYRIP, PCDHB3, FAM234B, TRPV6, ZNF229, ASTN2, SPEF2, FOXA1, KIAA0232, PDZK1IP1, KHDRBS3, ACE2, NBPF4, COL9A3, BCAS1, KCNN4, MCM7, EPOP, SLC6A14, CYP4B1, PTPRT, CYP4F3, FOLH1, COX6C, ZNF552, GDF5, FSCN1, CHST3, DNAH11, FOXC1, RP1, CXXC5, GPR75, ZIC4, EFNA3, CFAP61, TMEM150C, SLC39A6, NKAIN1, TIGD2, DSC2, MYRF, TMEM213, PGR, SCUBE2, SCUBE1, CSF3R, MASTL, PARD6B, PTX3, ALDH3B2, CDC7, MUC15, CYP39A1, CPLX1, PON3, SMO, SLC4A11, EFCC1, ITGB5, OLFM4, GSDMC, ZNF98, BBOX1, RHBDL2, MAPK4, CDCA7, CHST9, PTK7, SLC35F2, ZNF462, STC2, ZNF587, AGR2, WDR3, SIDT1, TAF1D, RIMS4, FSIP1, SDHAF3, ANKRD1, TMEM131L, KBTBD12, PLAAT1, PLCH1, SLC1A4, MALL, MISP, GRM6, TGM5, NXNL2, EPHB3, VSNL1, CHODL, FOLR1, KCNQ4, SLC5A1, LARGE2, FBP1, CBX2, AMY1A, SAMD15, TLE3, B3GNT5, EZH2, PANK1, ZNF695, MELTF, SLC16A6, CYB5R2, GIPR, TMEM158, ATP6V0A4, GRIK4, RCOR2, F12, WNK4, LRRC8D, BMERB1, JRKL, DNAAF3, RASD2, CLCN4, TMEM139, CHI3L2, ZW10, ZNF391, ESR1, STAC2, KLK10, SPATA31A1, ACOT4, IGFBP5, POLR3G, PROM1, ITPRID1, CA12, MEX3A
Column: 12864_2014_6149_MOESM4_ESM.xlsx-multiProtocol_PerouLab_44ln_Bas-Unnamed_2
Caption: were consistently identified by all the protocols (Additional file 3: Figure S3, Additional file **4**)  Additional file 4: Table S1: Comparison of the top 500 differentially expressed genes between Basal and Luminal tumors detected by mRNA-Seq, Ribo-Zero-Seq and DSN-Seq. The list of 307 differentially expressed genes that are identified SAM analysis in all the three protocols. (XLSX 55 KB)

Paper: PMC4070569
